Paper: PMC9626680 (part 4 of 5)
Source: Rummagene, which extracts columns of genes from supplementary tables. Genes are given as human symbols even where the study used another organism, and not in the table's order.

Column: mmc2.xlsx-Ductal-Lawlor_Genome_Research
Genes (571): ABCC3 ABI1 ACADVL ACSM3 ACTR3 ADAM17 ADAMTS9 ADGRA3 ADGRF1 ADGRG6 ADORA2B AFDN AGPAT3 AKAP7 ALDH1A2 ALDH1A3 ALDH3A2 ALPK1 ALS2 ALS2CL AMBP AMOTL2 ANKRD36 ANXA3 ANXA9 AP1S3 APCS APOBEC3B APOL1 AQP1 AQR ARAP2 AREG ARHGAP26 ARHGAP8 ARL6IP1 ARPC4 ARRDC3 ARSD ASAP2 ATAD2B ATIC ATP11A ATP13A3 ATP1A1 ATP1B1 ATP2B4 ATP2C1 ATP5F1C AUTS2 B4GALT5 BCL11A BLNK BMP2 BMP2K BMPR1B BTG1 C11orf52 C1RL C3 CALM2 CALR CAPG CAPNS1 CARD10 CARMIL1 CASP1 CASP10 CASP6 CASP7 CAV2 CBR4 CCDC141 CCDC146 CCDC198 CCDC6 CCDC92 CCDC93 CCDC9B CCL2 CCL28 CCND1 CCNL1 CCT6A CD47 CD58 CD74 CDC37L1 CDC42 CDH12 CDH6 CDK13 CDKN2B CEACAM1 CEACAM6 CEACAM7 CEMIP2 CETN2 CFAP221 CFH CFI CFLAR CFTR CHD2 CHML CHP1 CLASP1 CLCF1 CLDN1 CLDN10 CLDN2 CLINT1 CMPK1 CMTM7 CNDP2 CNOT6 CORO1C COX5B COX6B1 COX7C CREB5 CREBBP CRP CRYZ CRYZL1 CTNND1 CTSE CTSH CTSS CX3CL1 CXCL1 CXCL16 CXCL6 CYP3A5 DAPK1 DCDC2 DCUN1D1 DDAH1 DDX60 DEFB1 DENND2C DGKH DHCR24 DLX2 DNMBP DOCK11 DOCK5 DSEL DUSP10 EEPD1 EFL1 EGFR EGLN1 EHD4 EHF EIF4E2 EIF4EBP2 EPB41L1 EPB41L2 EPHB2 ERBB3 ERGIC1 ERI2 ETFA ETV6 EXOC4 FAIM FAM133B FARP1 FBLIM1 FDFT1 FGD6 FGFR2 FHL2 FILIP1L FLII FLNA FLRT3 FNTA FOXO3 FUT6 FZD6 GABRE GALNT1 GALNT4 GAS6 GBP1 GBP3 GCA GCNT3 GMCL1 GNG12 GNPTAB GOLM1 GRHL2 GTF2IRD2B GZMM H3-3A H3-3B HABP2 HHEX HKDC1 HLA-B HLA-C HLA-DRA HMGA1 HMGN1 HMGN4 HNRNPUL1 HPS3 HSD17B2 HSPB8 HTATIP2 HUNK IAH1 ID2 IFIT2 IFNAR1 IFNGR2 IFT172 IFT57 IL1R1 IL4R ILK INAVA INO80C INSIG2 IQCK IRS1 ITGA3 ITGAV ITIH5 KANSL1L KATNBL1 KCNJ16 KDM3B KHDRBS1 KIAA1671 KIF13B KLC3 KLF3 KLF5 KMT2E KPNA3 KRT19 KRT23 KRT71 KRT80 KRT81 KYNU LAD1 LAMA3 LAMC2 LARP4B LEPROTL1 LGALS4 LGALS8 LIPH LMNA LPCAT2 LPCAT4 LPGAT1 LRATD2 LRRFIP2 LRRN1 LUC7L2 LYPLA1 LYZ MACC1 MAL2 MALL MAML2 MAP1LC3B MAP3K1 MAP3K13 MAP4K3 MAP7D1 MAPK6 MARK3 MARVELD2 MAT2A MBD2 MED15 METTL17 MITF MLLT3 MMP7 MORC3 MOSPD1 MRTFB MTMR12 MUC12 MUC20 MVP MYL6 MYO1B MYO1C MYO5C NAALADL2 NACA2 NAMPT NAPG NARF NCAPD2 NCEH1 NCF2 NCK1 NCK2 NCMAP NDUFB3 NECTIN2 NEK6 NFIA NFIB NHSL1 NIBAN2 NIFK NIPAL1 NPEPPS NPIPB12 NPIPB4 NRBP1 NSUN4 NTRK2 OGA ONECUT2 ORC4 OXSR1 PAIP1 PAK2 PAQR5 PARD3 PAWR PCSK5 PDCD6IP PDE3A PDGFC PDGFD PDLIM1 PDLIM3 PFKP PGM2 PHACTR4 PHLDB2 PICALM PIGR PKHD1 PKM PKN2 PKP4 PLAU PLEKHA2 PLEKHA5 PLEKHA8 PLEKHH2 PLLP PLPP2 PLXNB1 PLXNB2 PMAIP1 PML PMPCA PNRC1 POLDIP2 PPP2R5E PPP4R1 PROM1 PRPF40A PSMB2 PSMD9 PSME1 PSME2 PTBP2 PTP4A1 PTPN9 PTPRF PTPRK PTTG1IP PUDP PWWP3B RAB11FIP1 RAB5IF RAB6A RAB8B RABL2B RAC1 RALB RAMP1 RAP1A RAP1B RAPGEF2 RASAL2 RASGRP3 RBBP8 RBM18 RBM47 RBP1 RBPMS RCAN1 RHEB RHOB RHOF RHPN2 RIC8B RIPK2 RIPK3 RIT1 RNF144B RNF19A RNF207 RPS6KB1 RTF1 S100A14 S100A6 SAMD12 SAMD9 SCAF11 SCNM1 SCTR SDC1 SDCBP SEMA6A SEPTIN10 SERPINA11 SERPINA5 SERPINB11 SERPINB8 SERPINB9 SERPING1 SFRP5 SH3D19 SHANK2 SHISA2 SHROOM3 SINHCAF SLC12A2 SLC16A7 SLC17A4 SLC28A3 SLC2A10 SLC34A2 SLC35F2 SLC38A11 SLC3A1 SLC44A1 SLC44A2 SLC44A3 SLC44A4 SLC4A4 SLC66A3 SLMAP SLPI SMARCC1 SMC5 SMC6 SMG1 SMOX SMS SNX5 SNX6 SORBS2 SOX9 SPAG1 SPATS2L SPINT1 SRFBP1 SRGAP1 SRP14 SRSF3 ST14 STEAP4 STK17A STK24 STK3 STK36 STS STX10 STX7 STXBP3 STYX SULT1C2 SUMO1 SUPV3L1 SYPL1 TANK TAPBP TCF7L2 TCN1 TFDP2 TFG TFPI TFPI2 TGFA TGFB2 TGM2 THADA THSD4 TIA1 TINAGL1 TM7SF3 TMEM120B TMEM139 TMEM170A TMEM51 TMEM63A TMOD3 TMPRSS2 TNC TNFAIP2 TNFAIP3 TNFRSF10B TNFRSF11B TNFRSF21 TNFSF10 TOP1 TP53I3 TPBG TPGS2 TPM1 TRA2A TRANK1 TRIM51 TRIOBP TRIP6 TRPV6 TSPAN31 TSPAN8 TSPO TTC1 TTC9 TUT7 TXN TXNDC17 UBA6 UBAP1 UBE2H UBXN2A UGT2A3 UGT2B15 UPF2 UPK1B UQCR10 UQCRH USP54 VCAM1 VGLL3 VNN1 VNN2 VSIG10 VTCN1 WDFY1 WDR11 WFDC2 WHAMM WTAP WWC2 WWP1 XRCC5 YPEL1 YWHAE ZBTB20 ZC3H4 ZFP2 ZFP36L2 ZMYM4 ZNF165 ZNF195 ZNF442 ZNF486 ZNF664 ZXDC

Column: mmc2.xlsx-Ductal-Wang_Diabetes
Genes (1102): ABCC3 ABRACL ABRAXAS2 ACAA2 ACADVL ACBD5 ACP1 ACSL4 ACSL5 ACSM3 ACTB ACTG1 ACTL6A ACTN4 ACTR2 ADAM10 ADAM17 ADAM28 ADAM9 ADAMTS1 ADAMTS9 ADCY5 ADD3 ADGRA3 ADGRG6 ADH1C AFDN AFMID AFTPH AGBL5 AGGF1 AGR2 AHCYL1 AHR AK1 AKAP13 AKAP7 AKR1B10 AKR1C1 AKR1C3 ALDH1A3 ALDH3A2 ALDOA AMBP AMOTL2 ANGPTL4 ANKRD10 ANKRD13A ANO6 ANXA1 ANXA2 ANXA3 ANXA4 ANXA5 ANXA9 AP5M1 APCS APEX1 APLP2 APOBEC3C APOL1 AQP1 ARAP2 ARHGAP26 ARHGAP8 ARID2 ARIH1 ARL6IP1 ARPC1B ARPC3 ARRDC3 ARSD ASAP2 ASS1 ATF3 ATG101 ATP10B ATP11A ATP13A3 ATP13A4 ATP1A1 ATP1B1 ATP2B4 ATP5F1C ATP5MC3 ATP5PO ATP6V0E1 ATP6V1C2 ATP8B1 ATXN1 ATXN1L ATXN3 AUP1 B2M B3GNT5 B4GALT1 B4GALT5 BAAT BACE2 BACH1 BAIAP2L1 BAZ1A BCL10 BCL11A BCL6 BDH2 BHLHE40 BHLHE41 BICC1 BIRC3 BLNK BLVRB BMP2 BMPR1B BMPR2 BMX BNIP2 BNIP5 BROX BTG1 BTN3A2 C14orf119 C1R C1S C1orf198 C1orf56 C3 C4BPA C6 CA2 CA4 CALM2 CALR CAPG CAPN12 CAPN2 CAPNS1 CAPZA1 CAPZA2 CARD10 CARMIL1 CASK CASP1 CASP10 CASP2 CASP4 CASP6 CASP7 CAST CAV2 CBX3 CCDC141 CCDC198 CCDC50 CCDC6 CCL2 CCL20 CCL28 CCN1 CCN2 CCND1 CCNL1 CD151 CD24 CD2AP CD44 CD47 CD58 CD59 CD74 CD81 CDC42 CDC42EP1 CDH1 CDK19 CDK6 CDKL5 CDKN2B CEACAM5 CEACAM6 CEACAM7 CEMIP2 CES1 CFAP221 CFAP97 CFB CFH CFI CFL1 CFTR CGN CHI3L1 CHMP1B CHST15 CIB1 CILK1 CLDN1 CLDN10 CLDN12 CLDN2 CLDN4 CLIC1 CLINT1 CLMN CLN5 CLSTN1 CLTRN CMPK1 CMTM6 CMTM7 CNDP2 CNGA1 CNN3 CNTNAP2 COG5 COL18A1 COX4I1 COX5B COX6B1 COX7B COX7C COXFA4 CP CPM CREB5 CRIM1 CRK CRP CRYAB CS CTBP2 CTNNA1 CTNNB1 CTNND1 CTSB CTSD CTSE CTSH CTSO CTSS CTTN CTTNBP2NL CX3CL1 CXADR CXCL1 CXCL16 CXCL2 CXCL5 CXCL6 CXCL8 CYB5A CYP3A5 CYTH2 DAB2 DAPK1 DAZAP2 DCBLD2 DCDC2 DDAH1 DDR1 DDX52 DECR1 DEFB1 DENND1B DENND2B DENND2D DERA DERL1 DHCR24 DHRS3 DHX32 DIPK2A DLD DMBT1 DNAJB1 DNMT3A DPCD DRAM2 DSC2 DSEL DSG2 DSTN DTX3L DTX4 DUOX2 DUOXA1 DUOXA2 DUSP1 DUSP10 DUSP5 DYNC1LI2 DYNLL1 DYNLT1 DYRK2 DZIP1 ECH1 EDN1 EEF1D EFNA1 EGFR EGLN1 EGLN3 EHF EIF2S1 EIF2S3 EIF3M EIF4G2 ELF3 ELP5 ENAH ENC1 ENO1 EPCAM EPS8 ERBB3 ERBIN ERGIC3 ERI2 ERO1A ERP27 ERRFI1 ETS2 ETV6 EVA1C EZR F11R F2RL1 FAIM FAM111A FAM117B FAM120A FAM162A FAM171A1 FAM32A FAM3B FAT1 FBLIM1 FBXL12 FBXO28 FBXO34 FDFT1 FGA FGB FGD6 FGFBP1 FGFR2 FGG FILIP1L FLII FLRT2 FLRT3 FMNL2 FNBP1L FNDC3B FOXO3 FRAS1 FRK FRMD8 FSTL1 FTH1 FXYD2 GALE GALNT1 GALNT3 GAPDH GATM GBP2 GBP3 GCA GCNT3 GDE1 GDF15 GGCT GGT1 GIPC2 GJA1 GMNN GNG12 GNG5 GNPNAT1 GOLM1 GOT2 GPAA1 GPI GPN1 GPR39 GPRC5B GPX2 GRB14 GRHL2 GSKIP GSR GSTK1 GSTO1 GSTP1 GSTT1 GUCD1 GULP1 H3-3B H4C3 HABP2 HADHB HBP1 HDHD5 HEATR1 HES1 HEXB HGD HHEX HIF1A HINT1 HKDC1 HLA-A HLA-B HLA-C HLA-DMA HLA-DPA1 HLA-DRA HLA-DRB1 HLA-E HNF1B HNMT HNRNPH1 HOMER2 HPS3 HSD17B11 HSD17B2 HSP90AA1 HSP90B1 HSPA1B HSPB1 HSPB8 HSPE1 HYAL1 ICAM1 ID1 ID2 IDH3B IER3 IFI44 IFIT2 IFIT3 IFITM2 IFITM3 IFNAR2 IFNGR1 IFNGR2 IGFBP3 IGFBP7 IGSF3 IL10RB IL1B IL1RN IL32 IL4R IL6ST INO80D INSIG2 IQCK IQGAP1 IQGAP2 IREB2 ITGA2 ITGA6 ITGAV ITGB1 ITGB6 ITGB8 ITIH5 ITPR2 JAG1 JPT1 JUP KANSL3 KCNJ15 KCNJ16 KCTD9 KDM6A KDSR KIAA1217 KIAA1671 KIF13B KIF1B KIT KLF3 KLF5 KLF6 KLHL5 KLRC4-KLRK1 KLRK1 KMO KPNA4 KRT18 KRT19 KRT23 KRT7 KRT8 KRT80 KRTCAP3 KYAT3 KYNU LAD1 LAMA3 LAMB3 LAMC2 LAMP2 LAP3 LAPTM4A LAPTM4B LBH LBP LCN2 LCP1 LDHA LGALS3 LGALS3BP LGALS4 LGALS9 LGR4 LIF LIMA1 LIMK2 LIPH LITAF LMO7 LNX2 LPGAT1 LPP LRATD2 LRP10 LRRFIP1 LRRFIP2 LURAP1L LYN LYPD1 LYPD6B MACC1 MACF1 MAD2L1BP MAGI3 MAL2 MAN2A1 MAP1LC3B MAP3K1 MAP3K20 MAP3K8 MAP4 MAP4K4 MAP4K5 MAT2B MBOAT1 MDK MEA1 MED13 MET METTL17 MEX3D MFRP MID1 MIF MIPEP MITF MMADHC MMP7 MPZL2 MRPL16 MRPS24 MRPS28 MRRF MRTFB MT1G MTAP MTERF1 MUC20 MXI1 MYD88 MYH9 MYL12A MYL12B MYL6 MYO1B MYO1E MYO5B MYO5C MYO6 MYOF MYRF NAALADL2 NAMPT NAPG NBN NBPF10 NCEH1 NCF2 NCK1 NCK2 NCMAP NCOA7 NDFIP2 NDUFA1 NDUFA10 NDUFA2 NDUFA6 NDUFA9 NDUFS4 NDUFS5 NECTIN4 NEDD4L NEDD9 NET1 NFE2L2 NFIA NFIB NFIL3 NFKBIA NFKBIE NFKBIZ NFYA NHERF1 NHSL3 NINJ1 NME7 NOTCH2 NPEPPS NPY1R NR0B2 NR1H4 NR5A2 NRAS NRP1 NTN4 NUDCD3 NUDT21 NUP107 NUP93 OCIAD2 OCLN ODC1 OFD1 OLFM4 ONECUT1 ONECUT2 OPN3 ORM1 ORM2 OSER1 OSMR OST4 OTUD1 P4HA1 PABPC1 PAK1 PAN3 PAQR5 PARD3 PARD6B PARP14 PARP4 PARVA PATJ PATL1 PBX1 PCBP1 PCCA PCMTD1 PDGFC PDGFD PDHA1 PDIA4 PDLIM1 PDLIM3 PDLIM5 PDP1 PDZK1IP1 PEDS1 PEDS1-UBE2V1 PERP PEX13 PFKFB3 PFKP PGCKA1 PGK1 PGRMC1 PHLDA1 PI3 PIGR PIGS PIK3AP1 PIP4K2A PKHD1 PKM PKP4 PLA1A PLAUR PLBD1 PLD1 PLEKHA5 PLEKHS1 PLPP1 PLPP2 PLRG1 PLS1 PLS3 PLSCR1 PLXNB2 PMEPA1 PMPCB PNRC1 POC1B POF1B POLR2B POLR3B POMP PON2 PPARGC1A PPIC PPIF PPIL1 PPP1CB PPP1R1B PPP1R3C PPP2R5A PPP2R5E PPP4R1 PRDX1 PRKCA PROM1 PRRG1 PRSS8 PSMA1 PSMA4 PSMA6 PSMB10 PSMB2 PSMB7 PSMB8 PSMB9 PSME1 PSME2 PTAFR PTGFRN PTMA PTP4A1 PTP4A2 PTPN12 PTPRF PTPRK PTTG1IP PUM1 PWWP3B PXDC1 QKI QSOX1 RAB10 RAB11FIP1 RAB25 RAB3IP RAB5IF RAB8A RAB8B RAC1 RAF1 RALB RALGAPA2 RAP2B RASEF RASGRP1 RASSF6 RBBP4 RBM41 RBM47 RBMS3 RBP1 RBPMS RCAN1 RCN2 RDH10 RELA REST RFFL RHOB RHOC RHPN2 RIF1 RIGI RIPK2 RIPK4 RIT1 RMP64 RND3 RNF103 RNF144B RNF149 RNF169 RNF181 RNF19A RNF213 RNF43 RNPEP RPS12 RPS19 RPS27L RRAS2 RYK S100A10 S100A11 S100A14 S100A16 S100A6 S100A9 SAA1 SAA2 SAA2-SAA4 SAMD12 SAMD9 SAT1 SATB1 SAV1 SCNN1A SCTR SDC1 SDC4 SDCBP SDHA SDHD SEL1L3 SELENOW SEMA4B SEMA6A SERINC2 SERINC5 SERPINA1 SERPINA3 SERPINA4 SERPINA5 SERPINA6 SERPINB1 SERPINB2 SERPINB3 SERPINB4 SERPINB6 SERPINB7 SERPINB8 SERPINB9 SERPING1 SESTD1 SETD7 SFPQ SFT2D1 SGK1 SH2D4A SH3BGRL3 SH3BP4 SH3PXD2B SH3RF1 SH3YL1 SHANK2 SHB SHISA2 SHROOM3 SKIL SKP1 SLC12A2 SLC15A1 SLC16A7 SLC17A4 SLC25A24 SLC25A37 SLC25A5 SLC28A3 SLC34A2 SLC35F2 SLC38A1 SLC39A11 SLC3A1 SLC40A1 SLC41A2 SLC44A4 SLC48A1 SLC4A4 SLC6A14 SLCO3A1 SLFN5 SLMAP SLPI SMAD3 SMAD4 SMARCAD1 SMC5 SMOX SMS SMURF2 SNAP23 SNAPIN SNCAIP SNX10 SNX3 SNX6 SOAT1 SOD2 SORBS2 SOX4 SOX9 SP100 SPAG7 SPATA13 SPATA6L SPATS2L SPINT1 SPP1 SPRR2A SPTBN1 SPTSSA SQOR SRGAP1 SRP14 SRP9 ST14 ST6GAL1 STAP2 STARD7 STAT6 STAU2 STEAP4 STK17A STK24 STK38 STK38L STOM STX19 STX7 STXBP3 SULT1C2 SUSD6 SVIL SYK SYNGR2 SYNJ2BP SYNPO SYPL1 TACC1 TACSTD2 TAGLN2 TANC1 TANK TAPBP TAX1BP1 TAX1BP3 TBC1D8 TBL1XR1 TC2N TCF12 TCF7L2 TCIM TCN1 TES TEX264 TFF1 TFPI TFPI2 TFRC TGFA TGFB2 TGFBI TGFBR1 TGFBR2 TGIF1 TGIF2 TGM2 THBS1 THSD4 TIA1 TINAGL1 TIPARP TJP1 TJP2 TLCD5 TLR3 TM4SF1 TM9SF3 TMC4 TMC5 TMEM123 TMEM140 TMEM144 TMEM179B TMEM35B TMEM50A TMEM51 TMEM54 TMEM63A TMEM87B TMEM98 TMPRSS3 TMSB10 TMSB4X TMTC2 TNFAIP2 TNFAIP3 TNFAIP8 TNFRSF11B TNFRSF12A TNFRSF21 TNFSF10 TOMM22 TOP2B TP53 TPGS2 TPI1 TPM1 TPM4 TRA2A TRAK2 TRIB1 TRIM16 TRIM22 TRIM45 TRIM5 TRPV6 TSG101 TSHZ2 TSPAN11 TSPAN3 TSPAN6 TSPAN8 TSPO TTC39C TUBA1C TUFT1 TUT7 TXN TXNIP TXNRD1 UBC UBD UBE2L6 UBTD2 UGCG UGP2 UGT2A3 UGT2B15 UMPS UPK1B UQCR10 UQCRC1 UQCRC2 UQCRFS1 UQCRH USP53 VAMP8 VAPA VAV3 VCAM1 VEZF1 VGLL4 VMP1 VNN1 VNN2 VSIG10 VTCN1 WAPL WDR1 WDR72 WEE1 WFDC2 WTAP WWC1 WWC2 WWP1 WWTR1 XRN2 XYLT2 YAP1 YBX3 YWHAB YWHAZ YY1 ZBTB44 ZC3H15 ZDHHC6 ZFAND5 ZFP36L1 ZFP36L2 ZFP69 ZHX2 ZNF107 ZNF117 ZNF217 ZNF235 ZNF250 ZNF254 ZNF266 ZNF267 ZNF281 ZNF300 ZNF486 ZNF561 ZNF608 ZNF676 ZNF704 ZNF823 ZSWIM6

Column: mmc2.xlsx-Acinar-Baron_Cell_Systems
Genes (291): AADAC ACHE ACTG1 ADGRE5 AGTRAP AKR1C1 AKR1C2 AKR1C3 AKR7A3 ALB ALDOB AMY2A ANGPTL4 ANKRD36 ANKRD37 ANPEP ARRDC3 ATF4 AZGP1 B4GALT1 BACE2 BAIAP2L1 BCAT1 BCL3 BEST1 BHLHE40 BICDL2 C3 CA12 CASP4 CD151 CD24 CD44 CDC42EP1 CDV3 CEBPD CEL CELA2A CELA2B CELA3A CELA3B CFB CLDN4 CLDN7 CLMN CLPS CNN2 COXFA4L3 CPA1 CPA2 CPA4 CPB1 CPM CTRB1 CTRB2 CTRC CTRL CUZD1 CXCL17 CXCL2 CYB5A DDIT4 DEFB1 DHRS3 DPEP1 DUOXA2 DUSP23 EDF1 EEF1A1 EEF1B2 EEF1D EFHD2 EFNA1 EIF3D EIF3G EIF4EBP1 ELF3 ETS2 F3 FAM13A FAM162A FAM3B FBXO2 FKBP11 FOXD2 FTH1 G0S2 GALNT2 GATM GDF15 GJB1 GLUL GP2 GPT2 GSTA1 GSTA2 GSTP1 H1-2 HAMP HILPDA HNRNPA1L2 HOMER2 HSPA8 HSPB1 IDH2 IER5L IFITM3 IL32 IMPA2 IMPDH2 ITGA2 ITGA6 ITGB6 JPT1 KLF6 KLK1 KRT18 KRT7 KRT8 KRTCAP3 LAD1 LAMB3 LCN2 LDHA LDHB LGALS2 LRG1 MAP3K20 MARCKS MCL1 MGST1 MKNK2 MLXIP MPST MT1E MT1G MT2A MTHFD2 MUC1 MVP MYL12A MYL12B NDRG1 NFIB NFKBIA NFKBIZ NHSL3 NIBAN1 NIBAN2 NOB1 NOP53 NOSIP NPM1 NR5A2 NUPR1 OAF P4HB PABPC1 PABPC4 PAIP2B PCDHB4 PDIA2 PDLIM7 PDZK1IP1 PGM1 PGM2L1 PHLDA1 PLA2G1B PLIN2 PLTP PNLIP PNLIPRP1 PNLIPRP2 POLD4 POLR1D PRSS1 PRSS2 PRSS3 PRSS8 PTGR1 PTMA RAB11FIP1 RACK1 RAMP1 RARRES2 RCC1 REG1A REG1B REG3A REG3G RHOC RHOD RNASE1 RPL10 RPL12 RPL13 RPL13A RPL14 RPL18 RPL18A RPL23 RPL26 RPL27 RPL28 RPL29 RPL32 RPL34 RPL35 RPL35A RPL36 RPL36A RPL37 RPL4 RPL41 RPL7 RPL7A RPL8 RPL9 RPLP0 RPS12 RPS14 RPS15A RPS16 RPS17 RPS18 RPS19 RPS2 RPS20 RPS26 RPS28 RPS4Y1 RPS5 RPS6 RPS8 RPS9 RPSA S100A11 S100A6 SAT1 SDC4 SDCBP2 SERPINA3 SERPINA4 SERPINB1 SGK1 SLC25A37 SLC25A5 SLC25A6 SLC38A5 SLC39A5 SLC43A1 SLC6A8 SLC7A11 SMTN SOD2 SORD SOX4 SPINK1 SPSB1 SQSTM1 SYCN TACSTD2 TAF1D TAGLN2 TC2N TCIM TEAD4 TKT TM4SF1 TMBIM1 TMC5 TMEM97 TMPRSS2 TMSB10 TMSB4X TNFAIP1 TNFAIP8 TPRN TPST2 TPT1 TRIB2 TSPO TUBA1C TUBB3 TXN TXNRD1 UGDH USP53 VAMP8 YBX3 ZFP36L1

Column: mmc2.xlsx-Acinar-Enge_Cell
Genes (201): AADAC AKR1C3 AKR7A3 ALB ALDH1L2 ALDOB AMY2A AMY2B ANPEP ANXA10 AOX1 AP3S1 AQP3 AQP8 ATP8B1 AZGP1 B3GALNT2 BCAT1 BNIP3 BTG1 BTG2 CA12 CBS CCNG1 CEL CELA2A CELA2B CELA3A CELA3B CLPS CPA1 CPA2 CPA4 CPB1 CTRB1 CTRB2 CTRC CTRL CXCL12 CXCL17 CYB5A DPEP1 EEF1A1 EEF1B2 EEF1D EEF2 EIF2S3 EIF3A EIF3E EIF3F EIF3L EIF4B EPB41L4B ERP27 F3 FAM13A FAM3B FBXO32 FGL1 FKBP11 FTH1 G0S2 GATM GCAT GNMT GOLGA8B GP2 GSTA1 GSTA2 GZMM HDLBP IFRD1 IGFBP2 IL22RA1 IMPA2 IPO5 ITGA6 ITPRID2 KLF3 KLK1 LDHB LGALS2 LGR4 MECOM MGST1 MKNK2 MT1E MT1G MT1H MT1M MT1X MT2A MTHFD2 MUC1 NIBAN1 NOP53 NPM1 OAF P4HB PABPC1 PABPC4 PAIP2B PDCD4 PDIA2 PELI1 PELI2 PGGHG PLA2G1B PLIN2 PLLP PLTP PM20D1 PNLIP PNLIPRP1 PNLIPRP2 POLR1D PRDX4 PRSS1 PRSS3 PSAT1 PSMD6 RACK1 RARRES2 RASEF RBPJL RCL1 REG1A REG1B REG3A REG3G RHAG RNASE1 RPL10 RPL10A RPL12 RPL13 RPL13A RPL14 RPL18 RPL18A RPL23 RPL26 RPL27A RPL29 RPL32 RPL34 RPL35 RPL35A RPL36 RPL37 RPL4 RPL5 RPL7 RPL7A RPL8 RPL9 RPS12 RPS13 RPS14 RPS15A RPS16 RPS18 RPS19 RPS2 RPS27 RPS3A RPS4X RPS5 RPS6 RPS8 RPS9 RPSA RRBP1 SEL1L SERPINB1 SERPINI2 SLC1A2 SLC25A37 SLC25A51 SLC38A11 SLC38A5 SLC39A5 SLC39A8 SLC43A1 SLC7A11 SPINK1 SRM SRPK1 SYCN TCEA3 TKT TMED6 TMEM52 TMEM97 TNFAIP8 TPST2 TPT1 TTI2 UAP1 UGDH YBX3

Column: mmc2.xlsx-Acinar-Segerstolpe_Cell_Metabolism
Genes (174): ACHE ADIRF AKR1C2 AKR7A3 ALB ALDOB ANPEP ANXA10 AOX1 AQP8 ARHGAP18 ARL14 AZGP1 B3GNT7 BCAT1 BNIP5 CA9 CBS CCDC12 CDK2AP1 CEL CELA2A CELA2B CELA3A CELA3B CES2 CLPS CLPSL1 COXFA4L3 CPA1 CPA2 CPA4 CPB1 CTRB1 CTRB2 CTRC CTRL CXCL17 DPEP1 DUOXA1 EEF2 EFHD2 EIF4EBP1 EIF4EBP3 EIF5A F3 FAM107B FAM117B FBXO2 FBXO25 FGL1 GAMT GP2 GPR160 GSTA2 GSTM3 H2BC12 HHLA2 HILPDA HLA-DRA IFI30 ISG20 ITIH4 KLK1 KLK11 KRT71 LGALS2 LYZ MGST1 MOK MSRB1 MT1B MT1G MT1H MT1HL1 MT1M MT2A MUC12 MUC3A MYC NDUFS7 NIPAL2 NOSIP NUDT8 OAF OTUB1 PDGFA PDIA2 PGM1 PLA2G1B PLAAT4 PLLP PLTP PNLIP PNLIPRP1 PNLIPRP2 POLR3G PPP1R14A PRPF40A PRSS1 PRSS3 PYCR1 QPRT RAB20 RACK1 RARRES2 REG1A REG1B REG3A REG3G RETREG1 RHAG RNASE11 RPL10 RPL11 RPL12 RPL13 RPL13A RPL14 RPL18 RPL18A RPL19 RPL22L1 RPL27A RPL28 RPL29 RPL31 RPL32 RPL35 RPL35A RPL36 RPL37A RPL38 RPLP0 RPS11 RPS14 RPS15A RPS18 RPS2 RPS24 RPS29 RPS4X RPS5 RPS6 RPS7 RPS8 RPS9 SELENOM SERPINB11 SERPINI2 SLC35C1 SLC38A5 SLC39A5 SLC43A1 SPINK1 STARD10 SYCN TC2N TFPI TK1 TKT TMEM25 TMEM97 TPST2 TRIM50 TSPO TUBB2A UBE2M UFC1 UGDH UNG VIM XBP1 ZPR1

Column: mmc2.xlsx-Acinar-Lawlor_Genome_Research
Genes (366): AADAC ACTN4 ADAM9 ADGRE5 AGTRAP AKR1C1 AKR1C2 AKR1C3 ALB ALDH2 ALDOB AMY2A AMY2B ANKRD36C ANPEP ANXA10 ANXA11 ANXA4 AOX1 APOBEC2 ARFGAP3 ARPC1A ASS1 ATF4 ATP11B ATP8B1 AZGP1 B3GNT7 BACH1 BAIAP2L1 BAZ1A BCL10 BCL2L15 BCS1L BECN1 BIRC3 BLVRB BNIP5 BTF3 C3orf52 C4A C4B CA12 CAPN2 CD22 CD2AP CD44 CDC50A CDH1 CDV3 CEL CELA2A CELA2B CELA3A CELA3B CERS2 CFB CGN CHCHD2 CISH CLDN12 CLDN4 CLDN7 CLMN CLPS COASY COXFA4L3 CPA1 CPA2 CPB1 CPM CREB3 CTRB1 CTRB2 CTRC CTRL CUZD1 CXCL17 CXCL2 CXCL8 CYB5A CYC1 DIAPH1 DLG3 DPAGT1 DPEP1 DSC2 DSG2 DUOX2 DUOXA2 DUSP22 EBP EDF1 EDN1 EEF1A1 EEF1B2 EEF2 EFNA1 EIF4EBP1 ELF3 ENTPD5 ERO1A ERP27 ERRFI1 ESRP1 ESRP2 ETS2 F11R F3 F8 FAM107B FAM13A FAM3B FGL1 FKBP11 FLRT2 FNIP2 FOSL2 G0S2 GALNT12 GALNT2 GALNT3 GALNT7 GATM GBE1 GBP2 GDE1 GDF15 GGT1 GIPC2 GMNN GNG5 GNPNAT1 GP2 GPR160 GPRC5A GPRC5B GSTA1 GSTA2 GULP1 H2BC12 HDGF HEY1 HHLA2 HNMT HSPB1 IL10RB IMPDH2 INSR IPO7 IQGAP2 IRF2 ITGB6 ITIH4 ITPRID2 JPT1 JUP KCNK3 KLF6 KLK1 KNOP1 KRT18 KRT7 KRT8 LACTB2 LAMB3 LCN2 LGALS2 LGR4 LIMA1 LMO7 LPP LRP1 LRRC59 LRRC8B LRRFIP1 LYN LYPLA2 MAP3K21 MAP3K5 MBNL2 MCL1 MET MGST1 MOB3B MRTFA MSRB1 MT1E MT1F MT1G MT1H MT2A MTUS1 MUC1 MXRA5 MYO18A MYO5B MYO6 NACA NDFIP2 NECTIN4 NFIC NFKBIA NFKBIZ NHSL3 NIBAN1 NKX3-1 NR0B2 NR5A2 NRG4 NTN4 NUDCD1 NXN OCLN OLFM4 OSMR OXA1L P4HB PARD6B PARP4 PCBP1 PDGFA PDZD8 PDZK1IP1 PELI1 PEX11A PGGHG PGM1 PIK3AP1 PIP5K1B PLA2G1B PLBD1 PLPP6 PLSCR1 PLTP PNLIP PNLIPRP1 POLR1D PPIA PRPS2 PRSS1 PRSS3 PRSS8 PSMB8 PSMF1 PTER PTGR1 PTP4A2 RAB27B RACK1 RARRES2 RASEF RCL1 REG1A REG1B REG3A REG3G RNASE1 RNF213 RPL10A RPL11 RPL13 RPL18 RPL18A RPL19 RPL23A RPL26 RPL27A RPL28 RPL30 RPL32 RPL35 RPL35A RPL36 RPL36A RPL37A RPL38 RPL39 RPL41 RPL8 RPL9 RPLP0 RPLP2 RPS10 RPS11 RPS13 RPS15 RPS15A RPS16 RPS19 RPS2 RPS20 RPS21 RPS24 RPS27 RPS28 RPS29 RPS5 RPS7 RPS8 RPSA RRBP1 SAT1 SAV1 SDC4 SDCBP2 SDR16C5 SEL1L3 SERINC2 SERPINA3 SERPINB1 SERPINI2 SFT2D1 SH2D4A SH3BP4 SIGMAR1 SLC25A6 SLC35A4 SLC38A1 SLC41A2 SMAD3 SOD2 SORD SPINK1 SQOR SQSTM1 SRPK1 ST6GALNAC4 STAT6 STK39 SYCN SYNGR2 TACSTD2 TASOR TC2N TCIM TES TEX11 TGIF1 TJP2 TM4SF1 TMBIM1 TMC5 TMEM123 TMEM131L TMEM97 TNFAIP1 TNFAIP8 TNIP1 TOR1AIP1 TPST2 TPT1 TRIB1 TRIB2 TRIM25 TSPAN3 TUBB2A UBA52 UBD UGDH USP53 VAMP8 WBP2 WEE1 XBP1 ZNF641

Column: mmc2.xlsx-Acinar-Wang_Diabetes
Genes (307): ABHD2 ABI1 ACTN1 ADGRG1 AGTRAP AKR1C2 ALB ALDOB ANKRD50 ANPEP ANXA10 AOX1 ARHGAP18 ARHGAP21 ARHGAP32 ARHGDIB ARPC2 ATP11B ATP11C AZGP1 B3GNT7 BCAT1 BCL2L15 BMF CADPS2 CATSPERB CBS CCT2 CDC50B CDH11 CDKN1A CEBPD CEL CELA2A CELA3A CELA3B CEP70 CHST11 CLDN11 CLDN7 CLPS CNN2 CNPPD1 CORIN COXFA4L3 CPA1 CPA2 CPB1 CSNK1D CSRP1 CTRB1 CTRB2 CTRC CTRL CUZD1 CXCL17 DCTN2 DDX23 DDX47 DEDD DIAPH1 DLL4 DLX2 DNAJB4 DNAJC15 DNMBP DOCK5 DPEP1 DRAM1 DRG2 DUSP16 ECE1 ECHDC1 EEF1A1 EEF1G EEF2 EGF EIF4A1 EIF4EBP2 EPAS1 EPOR ESRP1 ETFB F3 FAHD1 FAM107B FAM13A FARP1 FGL1 GALNT7 GATA4 GLUL GP2 GPR160 GPRC5A GSTA1 GSTA2 GSTM3 GZMM HADHA HDHD3 HHLA2 HLA-F HPN HTATIP2 HTR3A IDH1 IFI30 IFT25 IGBP1 IL18 IMPA2 INPP4B INSR INTS6 ITPRID2 JUN KDM5B KLK1 KNOP1 KRT71 KRT81 LARP1B LDHB LEPROT LGALS2 LIMS1 LRRC59 LRRN1 LYZ MAEA MAOB MAP3K5 MAT2A MCFD2 MECOM MEST MGAT1 MGST1 MKRN1 MOB3B MRE11 MRNIP MSN MTMR11 MTMR12 MTUS1 MUC1 MVP MXRA5 MYO1C NAA16 NIBAN1 NME2 NPAS2 NQO1 NUDC NUDT7 NUMB OR2H2 OSTC P2RX4 P4HB PDCD5 PDGFA PDLIM7 PFN1 PGM1 PGM2L1 PLA2G1B PLIN3 PLLP PLP2 PMAIP1 PNLIP PNLIPRP1 PNLIPRP2 POC1B-GALNT4 POLR3G PPA1 PPP1CA PROSER1 PRPS2 PRSS1 PRSS2 PRSS3 PSEN1 PSMA5 PTGR1 PTPN14 PYCR1 RACK1 RARRES2 RASGRP3 RB1CC1 RDX REG1A REG1B REG3A REG3G RETREG1 RHAG RNASE1 RNFT1 RPL10 RPL11 RPL13A RPL14 RPL18 RPL18A RPL23 RPL26 RPL27A RPL29 RPL34 RPL35 RPL36 RPL36AL RPL37 RPL37A RPLP0 RPLP1 RPLP2 RPS13 RPS14 RPS15 RPS18 RPS2 RPS20 RPS21 RPS24 RPS27A RPS3 RPS3A RPS5 RPS6 RPS6KA2 RPS8 RPS9 RRBP1 RSU1 SDCBP2 SEL1L SERPINB11 SERPINI2 SLC25A3 SLC25A31 SLC25A39 SLC35D2 SLC38A11 SLC66A3 SMAGP SMARCC1 SMPDL3B SMURF1 SNTB1 SNX18 SORD SPINK1 SQSTM1 SRI SSU72 STAU1 STN1 SYCN SYTL2 TCEA3 TCF7 TFIP11 TFPI TKT TMBIM1 TMEM127 TMEM41A TMEM97 TMTC4 TNFAIP1 TNFRSF10B TPD52L1 TPT1 TRAF5 TRAM1 TRIB2 TRIM51 TRIM9 TSPAN13 TSPAN15 TTI2 TUBB3 TUBB4B TUFM TXN UBTF UGDH UXS1 VIM VPS26A VTN WIPI1 XBP1 YBX3 YES1 YIF1B ZNF165 ZNF189 ZNF77 ZYX

Column: mmc4.xlsx-Baron_Cell_Systems_Human-Unnamed_6
Caption: (Figure 6E). The marker genes of each beta subcluster were obtained (Figure 6F and **Table S3**)  Table S3. List of marker genes for beta subpopulations, related to Figure 6
Genes (741): AARS1 ABCC8 ABHD2 ABHD3 ACADVL ACLY ACOT13 ACTB ACTG1 ACTN1 ACTN4 ADAMTSL2 ADCYAP1 ADGRG1 ADM AEN AFTPH AGPAT2 AGT AHCYL1 AKAP9 AKR7A2 ALCAM ALDH1A1 ALKBH5 AMPD2 AMZ2 ANKH ANXA2 AOPEP APLP1 APLP2 APP AQP3 ARAP1 ARF4 ARFGEF3 ARG2 ARL6IP1 ARPP19 ASNS ATF3 ATF4 ATG101 ATP1A1 ATP1B1 ATP2A3 ATP5F1E ATP5IF1 ATP5ME ATP5PF ATP6AP1 ATP6V0E2 ATP6V1A ATP8A1 ATP9A B2M BCAM BCAT2 BCL2L13 BET1L BHLHE40 BMERB1 BMP5 BNIP3 BOLA3 BRD2 BRI3 BSG BTG1 BTG2 BUD31 BZW1 C12orf57 C12orf75 C15orf61 C1QL1 C2CD4A C2CD4B CADM1 CALM1 CALM3 CALU CALY CAMK2B CAMLG CAMTA2 CANX CAP1 CARS1 CBX4 CD14 CD59 CD68 CD81 CD82 CDC50A CDCP1 CDH1 CDK2AP1 CDK2AP2 CDKN1B CDKN1C CDR2 CDV3 CEBPB CEBPD CEBPG CELA3A CERK CFAP36 CFC1 CFL1 CFL2 CHGA CHGB CHMP2A CHMP4B CHPF CHPF2 CIB1 CIROZ CITED2 CLSTN1 CLU CMIP CNIH2 CNP CNTN1 COA3 COPE COPS2 COPZ1 COX17 COX6C COX7A1 COX7A2L COX7B COXFA4 COXFA4L3 CPD CPE CPEB4 CPLX2 CRABP2 CREB3 CRIP2 CSDE1 CTRB1 CTRB2 CTSA CTSB CTSD CTSL CTSZ CXXC5 CYCS DAZAP1 DAZAP2 DCTN1 DDIT3 DDIT4 DDR1 DENND2B DEPP1 DERL2 DGCR2 DHRS2 DLK1 DNAJB1 DNAJB11 DNAJB9 DNAJC12 DPP6 DPP7 DSP DSTN DUSP1 DUSP8 DYNC1H1 DYNLT3 ECE1 EDARADD EDF1 EDIL3 EDN3 EEF1A1 EEF1B2 EGR1 EHD1 EIF1 EIF1AY EIF1B EIF2S2 EIF3D EIF3K EIF4B EIF5 ELAPOR1 ELAVL4 ELF3 EMC10 EMC6 EMP3 ENDOD1 ENO2 ENPP2 ENTPD3 EPAS1 EPCAM EPRS1 ERO1A ERO1B ERP29 ERRFI1 ESYT1 ETF1 ETFB FAM168B FAU FBXO16 FBXO7 FEM1B FFAR4 FGFR1 FICD FKBP11 FNIP1 FNIP2 FOS FOXO3 FOXP1 FSTL4 FTH1 FTL FUCA1 FURIN FXYD2 FXYD6 G6PC2 GAA GAD2 GADD45A GADD45B GADD45G GANAB GAPDH GCG GCLM GCNT1 GFPT1 GJD2 GLG1 GLUL GNA13 GNG4 GNG5 GNS GOLT1B GPAA1 GPSM1 GPX3 GRIA3 GRN GSN GSTO1 HADH HDDC2 HDLBP HEBP2 HEPACAM2 HERPUD1 HEXA HIF1A HIGD1A HILPDA HIPK2 HMGA1 HNRNPA0 HNRNPC HSBP1 HSD17B12 HSP90AB1 HSP90B1 HSPA13 HSPA1A HSPA1B HSPA5 HSPA9 HSPB1 IAPP IBTK ICAM1 ID1 ID3 IDS IER3 IFRD1 IGF2 IGFBP2 IGFBP5 IL20RA IPO7 IRF2BP2 IRS2 ISCU ITFG1 ITGAV ITM2B ITM2C JUN JUNB JUND KCMF1 KCNH2 KCNK1 KCNK16 KCNK3 KHDC4 KHDRBS3 KLF10 KLHL42 KRT10 KRTCAP2 LAMP1 LAPTM4A LAPTM4B LDLR LDLRAP1 LGALS3BP LGMN LIMCH1 LMCD1 LPGAT1 LRP10 LRPAP1 LRRFIP2 LSAMP LSM10 LTAP1 LURAP1L MAFA MAFB MAFG MAGED1 MAN1A1 MAN1C1 MANF MAP1LC3A MAP1LC3B MAP2K1 MCFD2 MDK MEA1 MED10 MEF2D METRN METTL9 MKNK2 MLXIPL MNX1 MORF4L1 MRPL18 MRPL40 MRPL49 MSI2 MT2A MTDH MTHFD2 MXI1 MYADM MYH10 MYH14 MYH9 MYL6 MYO1D N4BP2L2 NACA NAMPT NANS NBEA NCOR2 NCSTN NDRG1 NDUFA1 NDUFA6 NDUFB1 NDUFB3 NDUFB4 NDUFB8 NDUFS5 NDUFS6 NEBL NEDD4L NEFM NENF NEO1 NEUROD1 NFASC NFKB1 NFKBIA NKX6-1 NLRP1 NMB NME1 NOLC1 NOP10 NPC2 NPDC1 NPIPA5 NPM1 NPTX2 NPY NRBP1 NUCB1 NUS1 OAZ1 OLFM2 OSBP P3H3 P4HB P4HTM PABPC1 PACSIN2 PAK3 PAM PAPSS2 PARK7 PARVB PCDH17 PCSK1 PCSK1N PCSK2 PDCD5 PDHA1 PDIA3 PDIA4 PDK4 PDLIM2 PDLIM5 PDX1 PEG10 PERP PFKP PFN2 PGK1 PHIP PIGT PIM3 PIP4P1 PITHD1 PJA2 PKD1 PKIB PKM PLCXD3 PLD3 PLEKHM2 PLEKHO1 PLOD2 PLXNA2 PLXNB2 PNISR POLR1D POLR2A PPA1 PPL PPME1 PPP1R15A PPP1R1A PPT1 PRCP PRDX2 PREB PRMT2 PRSS2 PRSS22 PRSS23 PRUNE2 PSAP PSD PSENEN PSMA7 PSMB10 PSMB3 PSMB6 PSMD7 PSME2 PTGS2 PTP4A1 PTP4A3 PTPRF PTPRN PTPRN2 PUM2 QPCT QSOX1 RAB11FIP1 RABGGTB RAD23B RALGDS RAP1GAP2 RASD1 RBBP8 RBCK1 RBP1 REG1A REG1B RGS16 RGS9 RHEB RHOBTB3 RHOQ RIN2 RNF11 RNF128 RNF181 RNF187 RNF4 RNF7 RPH3AL RPL10A RPL12 RPL13 RPL13A RPL17 RPL23 RPL26 RPL3 RPL30 RPL31 RPL34 RPL35 RPL35A RPL36A RPL36AL RPL39 RPL41 RPL5 RPL6 RPL8 RPL9 RPLP0 RPLP1 RPS10 RPS12 RPS13 RPS18 RPS19BP1 RPS2 RPS20 RPS23 RPS24 RPS26 RPS27A RPS3A RPS4X RPS4Y1 RPS6 RPS7 RRAGD RSL1D1 RSL24D1 RTN4 RUFY3 S100A11 SAP18 SBDS SCARB2 SCD SCG2 SCG3 SCGB2A1 SCGN SCN1B SDF2L1 SEC11C SEC61G SEL1L SELENOK SELENOS SEMA4B SERF2 SERINC1 SERP1 SERTAD1 SESN2 SETX SEZ6L SEZ6L2 SGMS2 SH3GLB1 SHISAL2B SIK2 SIL1 SIX3 SLC22A17 SLC25A3 SLC25A36 SLC25A5 SLC29A4 SLC2A1 SLC30A8 SLC38A2 SLC39A14 SLC3A2 SLC43A2 SLC6A6 SLC7A1 SLC7A2 SLC7A5 SLC9B2 SLIRP SMIM14 SMIM29 SMOC1 SNAP25 SNRPG SNX9 SOD2 SORL1 SPINT2 SPP1 SPTBN1 SQSTM1 SREBF1 ST14 STK40 STX1A STX3 SUCO SUN2 SURF4 SUSD6 SYNE2 SYNGR4 SYNPO SYT11 SYT13 SYT16 SYT7 TAF1D TAGLN2 TAMALIN TAP1 TAPBP TBC1D15 TCEA1 TECR TES TESC TFF3 TFRC TGFBR3L TGM2 TGOLN2 THBD TIMM17A TIMP1 TIMP2 TLCD1 TLE5 TMED6 TMEM132A TMEM163 TMEM176A TMEM176B TMEM258 TMEM37 TMEM41B TMEM50B TMEM59 TMEM70 TMSB4X TNFRSF12A TNFRSF1A TNFRSF21 TNS1 TOB1 TOMM20 TOMM7 TOP1 TPI1 TPM4 TPPP3 TRA2B TRAFD1 TRAM1 TRAPPC5 TRIB3 TRMT112 TSC22D1 TSPAN1 TSPAN3 TSPYL2 TTR TUBA1B TUBA1C TUBB TUBB2B TUSC3 TXN TXNRD1 UBALD1 UBL5 UCN3 UGDH UNC119 UQCRQ USP38 VAPA VCL VEGFA VGF VKORC1 VLDLR VMP1 VOPP1 VWA1 VWA5A WAC WARS1 WDR25 WDR45B WNT4 WSB1 XBP1 XPOT YARS1 YBX1 YKT6 YPEL2 YWHAB YWHAH ZFAND2A ZFAND3 ZFAND5 ZFP36 ZNF292 ZNF395 ZYX
